Paper: PMC12846951
Gene lists read by software from the paper's tables and supplementary files (Rummagene). Names were converted to human gene symbols, whatever the organism studied; row order is not kept.

Column: fcell-13-1701830.nxml-TABLE_2-Protein_name
Genes (11): ACTL7A, AIMP1, ATP6V0C, KNL1, LELP1, NDUFA8, PGAM2, PRXL2B, SLC2A3, VDAC2, VDAC3

Column: DataSheet1.docx-0-Gene_Name
Genes (26): ACE, ACTL7A, ADAM2, AIMP1, ATP6V0C, COX5B, COX6B2, EDIL3, EFHB, HAGH, KNL1, LCORL, LELP1, NDUFA8, NME5, PGAM2, PKD2L2, PRXL2B, PSME4, SLC2A3, SMCP, SPMIP6, TTLL2, VCP, VDAC2, VDAC3

Column: DataSheet1.docx-2-Protein_name
Genes (6): ACTL7A, ATP6V0C, LELP1, NDUFA8, PGAM2, PRXL2B
